Gene lists read by software from the paper's tables and supplementary files (Rummagene). Names were converted to human gene symbols, whatever the organism studied; row order is not kept.

Genes (17): RFPL2, RAET1L, TASP1, RPS6KA2, CCK, MAD1L1, ESYT3, LTB, SLC12A6, FAM110B, PWWP2B, TMEM79, ADGRL3, RNF212, TRAK1, AARD, SEPTIN9
Column: 13148_2016_Article_281.nxml--Gene
Caption: in the combined population identified 21 DMRs between the treatment groups at birth (Table **3**)  Differentially methylated regions between the DHA-supplemented and control group at birthESYT3SLC12A6CCKMAD1L1GTF2A1L, STON1RPS6KA2FAM110BPWWP2BTRAK1RAET1LC8orf85LPHN3RNF212SEPT9LTBRFPL2TASP1TMEM79

Genes (2434): MAB21L4, TP73, SIPA1, CALR, NHLH2, GLYATL2, GPRIN1, SMYD4, TMEM140, SLC9A1, SATB1, CCDC8, APMAP, CILP2, TPM4, SUCLA2, SERPINE1, AGPAT4, PRR5, HSF5, LHX8, RBM44, DLGAP1, MYB, ZNF135, SHISA7, KCNG2, GCNT2, SEMA3C, PCBP3, SLC23A1, RD3, SP6, TNFRSF11A, GALNT2, CLPTM1L, CNTNAP4, SMAD3, ABHD8, LACRT, PPP1R16A, RYR1, DLK1, ADAP1, RAB38, DTHD1, ZFYVE21, P2RX1, FAM124B, HORMAD2, MAN2B1, PRR5L, DAGLB, SLFN13, LDHC, TRAM1L1, IFFO1, HTRA3, VSTM1, ST6GAL1, FAM216B, ACYP2, SCUBE1, ESPNL, IKZF2, GP6, SNCB, TUBGCP6, JAK2, MGAT4C, SCAMP2, ZMIZ1, FYB1, CNN1, MYCN, CYP1A1, ILDR1, CLEC9A, CCDC152, HID1, MRGPRE, LOC728392, KRABD3, RETNLB, CCDC92, TBCD, ARG1, PPP1R3G, PDE1B, RASL10B, KCNC4, PLEKHA2, CYFIP1, SHISA3, PCDHB5, AGT, SGK2, GNG4, MUC4, ARPC1B, CTBP2, KSR2, IL1R2, LY6G5C, PPP1R3B, LIF, ZNF497, DYNAP, GPC5, GEMIN4, RIMBP2, RAB31, SLC6A1, AGA, CPED1, TFAP4, RAB40C, ITPR3, DCLK2, DNM3, RAI1, SYCP1, MACROH2A1, FOXF1, TCF7L2, CNGB1, PAOX, RAP1A, HOXA7, ASPG, UPP1, ATG2A, NDUFAF1, DAXX, UQCC2, RCOR2, SELENOK, METTL21C, FZD2, ZDHHC14, FILIP1, ARL9, RCAN3, MRPS18A, GJA3, FADD, BNIP3, SKI, RIPK1, MPL, CRTAC1, DPPA5, CHST5, PRSS50, FZD7, ARHGEF19, AQP2, CBFA2T3, SPDYC, DNAH2, MPIG6B, NR1H3, TBC1D17, SCOC, TAS2R60, TRAF3, WDR82, KAT8, COL1A2, SLC12A6, ORAI2, EBF3, ARHGAP22, ESRRG, PIGZ, TYW2, PCDHB16, ATG10, LRFN3, GPR135, GASK1A, SPON1, ERBB4, CHRNA4, HAPLN1, FEZ2, MORN1, SLC16A12, LHX3, KLHL35, GATA4, F7, APC2, HOOK2, TOX2, ZNF311, GNA15, CRB2, CFAP53, SH3PXD2A, SLC44A2, LRP8, DLEU7, DPPA3, TREM1, NECAB2, ZNF772, ATP10A, EFNB2, WDR27, CACNA1I, PHYHIP, ZNF266, TNRC6C, ACBD4, NKX6-2, DVL3, MYL10, RNF215, TEX2, ZNF710, POLR1F, HLA-DRB5, TRIM61, IQGAP2, SLC17A7, IL4I1, NPHP4, TDRP, CERK, TMEM184A, APEH, OBI1, PKNOX1, SLC1A7, TEX26, SHOX2, BTBD3, ZAR1, ZNF709, EHD2, RARG, FAM89A, KLK15, SPI1, FXYD1, SPATA13, ARHGEF17, ZAP70, COX7C, ERLIN1, MSC, FIGNL1, PCGF3, CHST1, WDR1, MARK2, BRDT, NUDT1, SLC35F3, SLCO5A1, NAALAD2, PLCH1, PANX1, SBK2, MYO18A, EHD1, ASCL2, TMEM200C, C2CD2L, ZAN, PER3, SNX19, EPHA2, ZDHHC24, INPP5A, SLC7A5, CPNE7, EVPL, SRRM4, DIP2C, EPN3, TTC24, ATP8B4, PITPNC1, CASZ1, HLA-DRB1, SEMA5B, ASB13, HLA-DQA2, SH3GL1, SEPSECS, DUSP6, ZNF423, FAM110D, DTNBP1, NOD2, MEGF6, WDR17, LIMS2, STAC, HCN2, LCN2, ZSCAN1, EPHX1, NANS, CCDC57, ZNF648, DHX37, NLRC3, GNA11, VIPR2, TSTD1, SCRIB, ZNF385A, NID2, ZNF251, DCP1A, SMIM20, DNAH10, EXOC7, NSUN4, ZNF8, CFHR4, C1QTNF9, CORO2A, TMEM86A, VPS52, ADAR, TENT5A, ALLC, PRR19, SP140, BANP, DIABLO, SLC37A1, BRSK2, GPR55, SLC6A18, KDM5B, IFIT5, CALCOCO2, WBP2NL, IPCEF1, FDFT1, NLRP2, CD8B, APOA5, CIZ1, RPS6KA2, TNFSF13B, EXOSC9, U2AF1, QTGAL, VWF, MACROD1, MAG, ZNF234, RCOR3, ITPK1, ELL2, TCF3, UQCC1, SYNJ2, SNRPN, IGF2R, SAP18, ZFPM1, CD3E, PTPRN2, CARHSP1, NADSYN1, RHCG, MAPK11, SLC66A2, CAMTA2, UBE3C, PDZD7, CDHR2, SVOPL, ZFP37, SHCBP1L, GPATCH2L, TAFA5, MMD2, CHI3L2, AKR1E2, GGT7, SLC9A3, MAP3K8, SPATC1L, ATP8B3, NOM1, PIF1, KIAA1549L, GDPD1, TMEM232, SLC7A8, CAMSAP1, CCDC144A, DEFB116, CLYBL, POU6F2, CDHR5, CHRND, PRR23A, TTLL8, WRAP73, PHLDB3, ABAT, SNED1, PKNOX2, DOC2B, RB1, FHL3, POU2AF1, ZBTB47, SEC14L1, KCNA4, POTEF, BCAT1, CYP21A2, PARP4, ALOX15B, CBR1, JRK, PROSER2, COL11A2, CBS, RUFY1, ANKLE1, TAGLN3, LAMB3, NANOS2, TNFSF14, TTC23, CACNG2, LCE3A, CDKN1A, TMEM132C, RBFOX3, PRKAB1, SRSF7, IRX4, ESPN, OVOL1, PRTG, STAT3, IL33R, ZNF600, ZBTB44, DNAH7, VAV2, RPL37, RADIL, PKHD1, PLXNB2, ENPP6, LTBP3, IGSF22, RCCD1, TNNT1, ALDH7A1, GAK, CYP2E1, PWWP2B, PIEZO1, BICD2, STK35, ZNF543, CPT1C, SFSWAP, SHROOM3, ANKLE2, FOXP4, HLA-A, CDK2AP1, GPR88, TTLL10, ZFAND2A, CCL25, NGFR, KIRREL3, ADGRA3, CHD5, DPP9, STPG2, YBEY, SLC52A3, ARHGAP40, ANKRD37, MICB, PERP, KIF25, CTC1, MAP3K6, PBX1, RNF222, TFDP1, ZNF727, LCN10, CDC42BPB, S1PR2, TTC23L, ZNF695, NIPA2, PTGFRN, ZNF492, AIM2, FBXO2, MDGA1, WDR45B, COL7A1, ADGRB1, TPGS1, GNAT1, ZDHHC13, SIVA1, C4BPB, ADGRF5, CRPPA, ADCY6, HLCS, PARP1, EVI5L, TAAR2, P4HB, JAKMIP3, TTLL7, LRRC47, TAPBP, TXK, OSBPL3, TRIM47, FLVCR2, SERPINB9, RAB17, KCNIP1, NUDT19, ARHGAP23, IL6, OLIG2, RIN3, ASPNAT, TRIM40, DYNC2I1, UBLCP1, ACP5, CLPSL1, MAPK4, ALOX5, FHIP2A, PELI3, CYP4F11, WNK4, FOXK1, ANKMY1, ANKRD30B, CYP2D7, DNAJB13, SLITRK5, ACTR1B, CHST15, WWTR1, USP35, TASOR2, TESC, IQCE, PCSK9, RAC1, NMUR1, DEAF1, ADAD1, PLCH2, CFAP44, GALNT9, ANKRD1, TYRO3, IFITM1, DHRS9, S100A8, MMEL1, TK1, TRIM10, HEXIM1, PIP4K2C, SH3BP5, KXD1, CDK18, OSGIN1, AQP11, PPP2R2C, RIN1, TRAK1, CHI3L1, CIAO3, RAMP1, ARHGAP35, MARVELD3, KIF26B, TMEM121, PACRG, ST6GAL2, AURKC, PI16, ATP8A1, CLCN7, SLC67A1, SH2D3A, ARL14EP, TMPRSS6, ASAP2, CCDC17, CYP2W1, SLC15A4, KANK1, SLC46A2, PRDM16, LDHAL6A, ANTXR2, ZNF155, BAIAP2, MYO7B, EIPR1, SULT2B1, DND1, EXD3, PLOD2, TEX29, PITX1, NTN1, MUC6, RNASE9, KCNS1, FSTL3, SLC38A4, SPMAP1, SACK1A, CALCB, NRROS, TNFAIP2, ZBTB16, ABCC5, TOLLIP, PPFIA3, TVP23A, SLC27A1, CYB561, TNNC2, AMIGO2, ZNF232, NFIC, ASZ1, CCK, MARVELD2, FSCN2, CD101, RGMA, FRK, SPTBN4, DDB2, PRPF19, EPHA4, EIF2AK3, MYO1G, IGF1R, CRHBP, DAD1, SNAP47, GALR1, DPEP1, FAM110A, EIF2AK4, CAMK2B, FXYD2, SLC24A4, OLFM3, C3, COL9A1, ARHGEF10, PIM3, OPCML, CKB, LMTK1, EP400, TENM4, HIPK2, CD82, COLEC11, COX6A2, IFITM3, ALPP, TAFA2, REST, ADAM32, DNAJC21, MOG, PFN3, TDRD12, LIG4, PWP1, LYNX1, ACAD8, PCDHB15, CHRD, NSD1, ADAMTS16, DCAKD, H3C4, SLC25A44, ANKFY1, VENTX, MAK16, AHNAK, ZNF57, ARID3A, FOXK2, PTGFR, IAH1, THOP1, RNASE3, PYCR3, SPATA31G1, LEFTY2, ABCF1, ERICH3, FUCA1, CST9L, TSHR, PIGQ, TBX1, GRAMD1A, MYO7A, PALD1, PIK3R1, CNMD, PPP2R1B, CUL3, CES1, GEMIN7, CAST, KATNB1, MS4A15, SERHL2, NUAK2, NTM, MEIOC, TMEM72, HPCAL1, TREML4, HLA-DMA, MYO1C, SMYD3, CCDC33, CDH4, ALDH4A1, GTF2IRD1, ZNF708, SPMIP8, TPPP, TAS2R5, ESYT2, PF4, WDR86, TAS1R2, KRTAP2-1, RASA3, TCAF1, TUBB1, GAS7, THBS1, ELANE, ZNF257, ALOX12B, MAST3, WFIKKN2, NUP214, PHACTR2, PLEKHG5, NFIX, ACOT11, NUTM2D, ADGRD1, ZNF83, RGS12, CUZD1, RPLP1, CCM2L, FGF8, ZNF253, LCE1C, NOTCH1, DENND2D, GALNT18, COG1, SULF1, SLC60A1, COL5A1, TTLL4, SLC45A4, GFRA1, KRT74, LTA, HLA-E, TRPM8, AGAP1, F2RL1, NCOR2, FBLN7, PON1, TNFAIP6, NUP107, ERMP1, GP9, CD300A, TMC5, PKN3, GALNS, BAHCC1, C1orf52, ARSG, TRRAP, AGRN, GPR19, GABRR1, TAP1, TCEA2, VPS53, SEMA6C, NAV1, FZD1, TRIM41, GALNT14, RASL11B, SLC44A4, HHLA2, KCNJ15, AMIGO1, NEMP2, USH1G, SLC35B3, MAP2K3, CD300LB, NKAPL, SLC38A10, RPTOR, WT1, SULT1A1, MEOX1, TNR, DNAAF4, USP6NL, PDE9A, IGF2BP1, TTLL13, ESR1, ZSWIM5, WDR88, KLC1, OXSR1, TDRD5, CSGALNACT1, CHLSN, MESP1, PIWIL2, CABYR, RAD52, TRIM39, ME1, NFKBIA, CXCL1, GRP, GOLPH3L, MROH6, ST14, VGLL4, MARCKS, VSTM5, ANO1, ARPP21, NKX2-3, CHCHD6, KIF17, C11orf42, APOL2, TSKS, CARS2, ZBTB38, DCAF4L1, GRB10, ABCA13, ESYT3, TTC9, CDH13, MIER2, NKAIN4, MEDAG, BCL2L14, GARIN1B, ZNF827, CRACR2A, TK2, SLPI, LOXHD1, GARIN3, TET1, PLD4, ABLIM2, RBFA, TIAM2, IL17C, KRT27, TAAR5, RNF44, FIGNL2, THRSP, GFPT2, ITSN1, SPRED2, SPEG, CLHC1, ZNF577, CCND2, LGR6, CCDC81, PCDHB11, GPM6A, PMAIP1, CELF2, ACSM3, HIF3A, CELSR1, SIGLEC15, TMEM120B, SVIL, PRMT2, MTLN, KIF19, AGAP3, BCAR3, LCLAT1, DENND3, PINX1, DHRS4L2, TNFAIP8, ARHGAP45, IL21R, ABHD10, LGMN, ZNF217, ERGIC2, CLDN3, UNC93A, ZNF75A, TARS1, MIA2, PYHIN1, ITGAX, PNLDC1, PPP1R13L, OR12D2, SSC5D, CHMP7, S100A9, LINGO3, BCL6B, CFAP206, AP2M1, HNRNPF, CTSG, HLA-DOB, WNT8B, WFDC1, CCDC66, COX7A2, HLA-B, OR11H4, HOXC4, SYNE1, RAB19, RPH3A, GABRD, SPICE1, MYH14, SMIM15, PLEKHM3, C20orf96, MAP4, CUEDC1, RECK, ZNF578, TLE2, BTLA, ZNF598, CA6, SLC2A1, NEURL1, CYB5R3, DNAH17, GET1, TEX101, PRR23C, IHO1, POP5, B4GALNT4, GNG13, SLC33A2, EMC4, NCAM1, SH2D4B, PXDNL, PRKAG2, TRPM1, STC1, MVB12B, CDH5, EHMT2, GJA4, OR6P1, KASH5, CDK10, NOTCH4, BAG2, MFGE8, GLI4, ENO1, WRNIP1, PRX, PRDM7, CYTL1, ARHGAP33, HSBP1L1, GNMT, TENT4A, PNOC, ZNF516, PTGR3, DNHD1, DEMA1, FAM50B, KCNG1, ECHDC3, SCARB1, ALPG, GNA12, DLGAP2, PCDHB10, ERGIC1, SLC39A4, SETMAR, NET1, RGR, SETD7, HPDL, FANCG, GSE1, TRIM27, ZNF862, DNAAF3, H1-0, NAA60, PRKN, DNAJA4, SIM2, SLC22A23, KCNIP4, VAMP2, LRPAP1, ATIC, CACTIN, PRDM9, ZNF787, SPIB, IL40, RGS1, PAFAH1B2, MMP17, FRA10AC1, RPH3AL, PIWIL1, KNCN, NKD2, PDE6B, CLDN23, PTCHD3, ZNF80, IL5RA, NUBP1, FOLH1, MX2, RNF213, JAKMIP1, HGF, CHGA, RNASET2, RBFOX1, ANK3, CDHR1, BMPER, SPRED3, IFNGR2, PRTFDC1, CAV2, FOSB, IFNLR1, EEPD1, KLK4, IRF6, KCNJ8, MFSD6L, RAB11FIP3, LSR, RPF2, DPP10, PCID2, UCK2, NOVA2, FNDC1, ANKFN1, IFI44L, MCM6, NEURL1B, DMKN, MOBP, CHSY1, PYM1, CALHM6, OXTR, MAGI1, SYNC, TNNI3, ZFP42, CABCOCO1, ASB1, SCD5, TBCB, SLFN12L, GCFC2, COX19, SAMD11, ZNF718, NXPH2, PDGFRA, OXGR1, LMTK2, NLRP7, HSF1, MXRA8, RAPGEF4, FBXO42, COTL1, GGN, ABLIM1, MEI1, RHPN1, CPLX2, NRP2, PSKH2, PON3, MSH4, USP36, NINJ2, ZSCAN30, EHD3, MUSTN1, SLC51A, ADPRHL1, NR5A1, EGFL8, TRPM4, SCT, ZNF580, ATP6V1C1, SYCE3, CACNA1H, HS3ST2, ABT1, CRISP2, STX2, SYNGR3, LOC391322, SGSM1, RIPOR2, GNE, JPH3, MPV17L, OGFOD3, STRADA, RBM46, TACSTD2, ARF3, EFCAB13, GCSAML, FMOD, TAS1R3, RWDD2B, NDRG1, CCDC69, CCDC154, RXRA, TRAPPC9, INAVA, NFE2L3, RHOJ, IZUMO2, TEKT4, NOS1AP, PRKCZ, DDR1, FCAR, NOL10, DMPK, GRAMD1B, KIAA0319, TNFSF8, ETV5, MTCL3, NR2F6, MSRA, FBXL16, HP, UBXN6, PRXL2A, FIBIN, NPR2, SEMA4B, BCL11A, PLEC, UNC93B1, MCM5, DIRAS3, ZNF37A, CLPS, SACS, SPATA22, COL23A1, MUC5B, TFCP2, PALM, PLSCR1, NRN1, PGLYRP2, PLSCR2, LYPD5, AS3MT, ZMYND15, LRRK1, ETS2, UBL5, SLC5A11, LRFN1, TMEM51, CLIC6, FRMD4A, SIRAL2, GABRB3, F2R, SERGEF, YJEFN3, LTBP1, HLA-F, PFKP, CACNG8, HS6ST1, LRRC4B, ZCCHC7, ANO9, ZPBP, EPHX2, GADL1, IFI6, RANBP17, FANCD2OS, THBS2, SDK1, IL7, PDCD1, TMEM151B, MEFV, KIFC3, CELF4, KCNJ3, SRD5A2, TMEM175, CCNG1, KCNH5, UBASH3A, ZNF843, KLK7, FAM90A1, SUN5, EIF4E, ASIP, LPGAT1, SOCS2, ARL4C, MAEA, UVSSA, CYP26C1, CCNP, ZNF132, MX1, TMEM179, CLDN9, STK38L, RAB35, COL1A1, HIP1R, ARFGEF3, CFAP46, FKBP11, ZNF837, MTUS1, MTHFD1L, DYRK1A, NKAIN1, WDR90, BMPR1A, SOX30, HOXA6, LNPEP, MCF2L, LRRC15, NKAIN3, TBC1D9B, GABBR1, PTPRS, CCDC169, ATP2B2, PRPSAP1, MTNR1B, ZBTB32, CFAP65, SAMD9, CABP1, ABCA7, LTB4R, LSP1, FLG2, SLC1A6, BRD2, ZC3H12A, ANKRD2, ZNF469, LGALS8, STK10, SCARF2, TNFRSF1A, LOX, BORCS6, FAR2, TRIM4, ALOX5AP, ABR, PACS2, NCR1, RRM2B, SIGLEC1, MGAT1, HS3ST3A1, ITGA6, DEF8, FECH, SUN1, IL12RB1, ROR2, OR52E4, PYGL, CHFR, RINT1, CLEC3B, MOV10L1, CPLX1, B3GAT1, F13A1, AIF1, DIRAS1, DNAJC15, GLT1D1, BRD4, PLPP2, PCDHB8, SLC17A3, RGL3, HOXA4, CHL1, SNX8, KCNAB2, WDR20, SLC16A3, TAGLN, ZC2HC1A, HIPK3, POMC, ACSL5, MYCBPAP, ADIRF, POU1F1, BMP4, PNLIPRP2, ANKRD50, ASPHD1, APBA1, AIRE, KNL1, OR5D16, PRDM15, SPAG1, HDAC4, WNT3, PRSS21, CACNA1C, REX1BD, ELFN1, SKAP2, PLAC9, MYOM2, SKAP1, CR1L, DZIP1, LZTS2, GRIK4, DGKQ, TBX10, AKR7A3, CST8, ZNF541, GDF2, CYFIP2, PARD3, TARM1, ATP10D, SALL3, FASLG, CPN1, PIEZO2, CFAP161, TYSND1, OCA2, PAPSS1, KNDC1, STMN3, NBL1, LAMA1, APOB, EMP2, IGSF3, PCDHB6, JARID2, ATP11A, ATXN1, ERG, CACNA1A, FAM8A1, GLRA1, LHCGR, FAM187B, SLC22A16, CDIP1, PTPRD, SNX32, RPN1, STK32C, PNMA8A, ELMO3, MGMT, TMEM163, M1AP, SLC9D1, PCSK2, FAM171A2, HECW1, CRIP2, NXN, DLC1, LIN7B, TLR6, SACK1H, TCP11, PSORS1C1, HOXA2, SPON2, SMTNL2, HAL, GMPR, TMEM278, GOLGA3, CENPB, FGFR2, PDXK, SHISA6, GDF7, ZNF333, ZFP2, OR4X1, DUSP22, CFDP1, KCNMB3, MYBPC2, CIROZ, GREM2, ENPP7, CARD11, ADGRA2, KLF11, TNS3, NIBAN3, PLD6, BRD9, ADGRG5, MTHFS, CNTN4, LRP5, POGLUT1, CRYBA4, IBA57, GLRX, LMNTD1, NBR1, CCND1, REM2, STMP1, TPRA1, INTS1, PCDHB7, STOX2, PROZ, IL31RA, PIK3R2, BAHD1, HELZ2, LYG2, CPNE9, STXBP2, HHIP, SORCS2, GCOM1, MCOLN2, BPIFA2, SLC25A2, ARMH1, CHORDC1, TMEM190, ARHGEF4, CD247, SDK2, LIAT1, ADGRA1, SPTBN1, SCAND3, TMEM151A, OLR1, CDH15, TCN1, ACTC1, NRGN, EGFLAM, FAT3, GRID1, CTTN, SH2B2, EPS8L1, RASSF2, SOSTDC1, EPHA10, LHX6, SARDH, TLL2, NPY, AP2A2, AFAP1, PDGFRL, TNFRSF4, RGS19, CCKBR, CDH9, TM4SF1, SLC17A9, GNAS, PLK5, CDC37L1, LAIR2, FBXO27, SMIM24, AGO2, AKAP12, OR11H6, GNB1L, UBE2U, YBX2, PLCL2, NLRP6, GREM1, RBMXL2, HLA-C, ZNF714, TMEM132E, SNTB1, MSI2, CAVIN3, PDE8A, HPSE2, ZNF845, TLX1, TSNARE1, TMEM92, FOXB1, BAIAP2L1, MYORG, OR10AG1, ADAMTS17, FARP1, ZNF354A, SDR42E1, AMH, ACTL9, ITGBL1, HEPACAM, NNMT, KCNA6, HOXC8, CCNI, MCCC1, CSTA, CXCR1, LEKR1, VPS37B, RWDD3, MPHOSPH9, MICA, ZNF331, MRPL23, CR1, BICDL2, ECHS1, ACBD5, PRKCG, LRRC14B, KANSL1, ENTPD2, IRF2BPL, CSMD1, ADAMTS10, LAMB2, CD81, NDNF, TXNDC11, NFATC1, FGR, GMDS, HLA-DPA1, AVIL, TECTA, HLA-DMB, CFL2, GAS2L1, RUNX1, AHDC1, LHPP, PRG2, SERPINB6, PIK3CD, CCL26, EXOC3L4, PANK4, ADGRV1, FZD5, ITM2C, SLC12A7, LIN28A, TSPAN14, TRPC3, RPRD2, KIF16B, ZFYVE28, TGFB1I1, KDM2B, PEX14, CNKSR1, PGAM2, SHANK2, DUSP19, TRIM68, TPO, BOLL, CFTR, BTNL2, PTPN7, TMEM44, BLOC1S5, TMEM201, PAPLN, MAP4K1, FLII, COL4A1, TAF3, TAMALIN, ZNF681, RASSF5, RARRES1, ASTN1, ATP8A2, CDX1, TAGLN2, C6orf47, MTUS2, COL18A1, PLCD3, ALOX12, BTN1A1, UNC13D, SLC16A8, ELN, DPF3, SYTL1, MYT1L, ZNF536, NT5C1B, PMEPA1, TNXB, PTPN21, SETDB1, ANKRD28, KLHL29, HIC1, SREBF1, SIGLEC7, CEP85L, LAX1, CHMP4B, TUSC1, PRKCQ, CHST12, RFWD3, AKAP13, OPRD1, SLC12A4, NRXN1, EGR2, STRA6, GFI1, SORBS2, PSMC3, DMWD, TNRC6B, PRRC1, PGGHG, DLL3, C3AR1, BID, SLC36A3, LAMA3, C2orf69, DNAH9, OR2B11, VWA1, LAPTM5, OXT, LGALS3, ZSWIM2, SMOC2, MAP10, ETS1, TCL1A, FAM234B, SPG11, YAF2, ANKRD30A, SPHK2, RCVRN, SERTAD3, CYP2A7, SEC14L4, FGFRL1, METTL22, MAP3K11, ERCC3, PLPPR2, ZNF653, ACKR3, NPY2R, FAM163A, ZC3H12D, LMTK3, VWDE, PRDM8, NTSR1, ZDHHC4, LY96, SFI1, CFD, ZFTA, GALNT6, AMPD3, CD96, COLQ, DLG4, CACNA1B, VAMP5, USP29, DTX4, STX17, LIPA, CACNA2D4, DMAC2, SLC9C1, CTSZ, CERS3, FBXL18, TRMT44, ZNF562, PDLIM4, DPY19L1, B3GALT5, PXDC1, STAB1, GASK1B, ADGRG7, PRRT4, LRRC27, TACC2, ABCC4, NT5M, PACSIN1, FAT1, MAP3K7CL, IMMT, CSGALNACT2, KLF1, LMF1, ADAMTS7, RUNX3, CNR2, DDO, SLC28A1, LASP1, PAMR1, TCL1B, NOSIP, PHLPP1, TLE5, ELOF1, MPHOSPH6, PLEK, MAST1, KCNQ2, XXYLT1, FBXO6, KLHDC7A, PTDSS2, CD177, TCF7L1, IQSEC3, ENOSF1, SYN2, RFPL2, DAB1, CIMIP2B, STPG3, GPR39, OGFR, WIPI1, HNRNPUL1, CD2AP, CAT, SHC2, ADAMTS2, UHMK1, GCM2, ATP13A4, OBSCN, MMP7, ACAT2, COL11A1, MRGPRF, KCNA7, PRTN3, GSDMD, LANCL2, FAM120B, FGF12, TTC21B, NLRP3, HPGD, CLDN10, CTHRC1, SLC25A29, VWA7, SSTR4, IGSF9B, EML4, RBM26, COMTD1, PLEKHH3, POLE, CUL4A, ZKSCAN7, TP53I13, ZNF561, COL4A2, KIAA0040, SLC6A12, ZNF503, PHETA1, PNPLA7, SLX9, ZXDC, EHHADH, SOD3, ZC3H3, KCNN3, ACADM, SLC1A4, MYO15A, BCL2L15, WNT9A, JPH4, KLK10, GIMAP5, MIB2, KCNQ1, ENTREP2, NTNG1, TRIM7, CRTAM, ASB2, TSPAN9, ARSB, BAZ1B, BMF, HLA-DPB1, TCTN1, CLU, CAPN15, MGAT4A, MORF4L1, CRTC1, GTF2A2, FLYWCH1, RSU1, LY6G6F, SLC25A18, CACNB2, ANO7, SIX5, KRT3, DDX43, MGRN1, DPP6, NARF, CNTNAP1, ACAP3, MKNK2, S100A14, MINDY2, POLR3H, PES1, TGOLN2, DRD4, DSCAML1, ITGAD, RAET1L, PROM1, OBSL1, UMODL1, GET4, TRIM71, BORCS5, DLL1, CPXM2, CMYA5, BSPH1, MYRF, GSTM5, TUBA3E, CCDC102A, KLC3, DNAJB6, GRM4, WNT7B, EBF4, ZP2, TMC3, TAL1, IRF1, SPATA33, SMYD2, DEUP1, HSPA12B, ABCC1, CDH3, GZMA, CCR7, MYL9, C1orf226, MLNR, NDRG4, PKP3, VWA3B, GPT, PCSK6, BEND7, BAIAP3, VANGL2, CYP2J2, CNKSR3, NOP10, UHRF1, PLA2G1B, KLB, STON1-GTF2A1L, MED16, SUMO3, CENPF, H3C6, ARRDC2, ARHGAP12, SCHIP1, CCDC185, PTS, KLHDC7B, CELF1, ALG10B, ETFA, AXDND1, GABRG1, CNTN3, LTBP4, CD40, KCNN4, DDX60, RGS14, CDH20, RASGEF1C, PPP2R5C, PLCXD3, TNNT3, RPL26, G0S2, SLC22A3, ABCA1, NELFA, ZNF468, MXD4, AHRR, ANKRD22, C22orf15, PLCE1, CSNK1A1L, ISOC2, NRTN, PRDM14, GSAP, SDHAF1, POFUT4, MLF2, ATG4C, ACTN3, AQP5, CFAP58, PTCHD4, TAP2, LRRC34, PIK3CG, PEAR1, ICMT, CXXC5, SMYD1, HEY2, HOXA1, ACRBP, MYO1F, PRELID3B, PSMB8, PTPRE, TMEM263, TBC1D16, SH2D1B, TMC6, COX7A1, HBM, NAPSA, TPSD1, GRK4, GSTM4, LRMDA, ZPBP2, AFF3, RXFP3, CYP4V2, BACC1, DNAH1, IL17D, ZFP36L1, VPS26C, PLA2G3, DCBLD1, GALP, SPINT4, CD6, CD8A, ADCY4, SH3TC1, MSX1, HNRNPAB, ITGAE, KIF26A, BEGAIN, TRIM31, NEK4, CATSPER4, COL5A3, HOXA3, MAPT, ROPN1L, BTBD2, BTN3A2, AMOTL2, SGTA, ILDR2, EFR3A, TNFSF11, CARS1, TRIM15, RERE, TCP11L1, BCAS1, ALPI, GAPDHS, DNM1, BTRC, SYCE1, AGAP2, NHSL3, PODXL2, RAMAC, EPHB3, AKR7L, PGBD5, TF, RESP18, NPFFR2, PFKL, ZHX2, HTR2A, KCTD12, KCNE1, GAD1, DCAF4, LOXL1, ATG16L2, PGCKA1, CCSER2, WNT3A, EIF4E3, SCARA5, WIPI2, FAM228A, SH3BP2, VTI1A, KLF15, RAB29, GLIPR1L2, CIMIP2C, DNAH5, NUP58, MAD1L1, SHANK1, PRSS22, TMEM177, FOLR1, RNF19A, SRRT, SLC9B1, CUX1, RNF144A, EXOC1, C1orf159, KIAA0930, CYP2F1, ACY3, MELTF, SLFN12, HTR3A, CTNND1, TPM1, ANKH, SORD, PEX5L, CARMIL2, TH, KY, MEAK7, OSBPL2, RHOQ, RP1, MYO3B, MUCL1, PKD1L2, GAREM2, CHST6, TIMP2, PPFIA4, LDLRAD4, RNH1, TP53INP1, CRISPLD2, RBBP8NL, DNAH6, NRIP2, MPPED1, AADACL3, NUDT12, ALPL, ADORA2A, ATL2, GJB6, DMRTB1, C14orf39, TUBGCP5, GLI2, SLC6A5, DUSP14, GHRHR, IFITM5, CNDP2, HFE, PLA2G4C, TACR3, CXCR2, AKT1, SNX29, TRPV3, LHFPL2, GPSM1, NPAS3, SEMA6B, HCAR1, HOXB4, GPR37, ULK1, BCAS4, MIS18BP1, SULT1C2, FAM20C, UTP25, C1QL3, IGLON5, CDC16, ATF7IP, SLC6A3, POU6F1, NOTCH3, CYP2D6, PDE4D, ANKRD9, SLC8A1, KCNK15, HSPA6, ZG16B, OR2L13, IGLL1, PENK, WDR37, TBC1D1, TEAD1, ADCY9, SELP, TP63, SLC2A9, DYNC1I1, VPS4A, SSR1, ZNF146, SLC23A2, GPR65, TSBP1, VMP1, GRK5, HIVEP3, MYO1D, CLCA2, DSTYK, CAPN9, H1-1, ANGPTL6, CDYL, UBE2I, CTU1, MAFG, EFNA2, NLRC4, MYADML2, UNC5B, SCMH1, PDE4DIP, QDPR, GREB1, TCAIM, RGS10, H2AJ, TRIM14, PPP4R2, LRRFIP1, OSBPL5, FANCA, DOCK4, ASAP3, MALT1, PANX2, ADAMTS14, FUZ, KCNH2, RAP1GAP2, GIMAP4, SELENOM, ATF6B, EBF1, CAMTA1, KCTD5, FBXO47, C6orf136, C21orf91, INSL3, TDG, MMP9, GLUL, ZFP57, ARSA, HOPX, GLB1L2, PRSS3, SOX9, PLAT, PRKAR1B, BICC1, MKRN3, DNAAF19, NFE2, DGKA, OXCT1, EBPL, PRSS41, ACTN1, SLC5A1, CFAP45, TMEM181, ABO, APOL3, HAS3, GNAO1, FERMT1, WNT9B, KLHDC4, FBRSL1, TAF4, NTRK1, YWHAG, HDGFL1, ATP5MC3, DYNC1LI1, TSPEAR, CHIA, ARTN, BCL11B, DYRK4, DOCK1, SERPINE2, ANK1, PTH1R, ATE1, INPP5D, ZNF518B, MOB3A, ENTPD1, HLA-G, SLC6A19, PIP5K1C, GPR153, ANKRD53, ACOT7, MBP, GATA6, SPIDR, GIMAP7, EML2, ITIH1, PLCG1, ISYNA1, IL17F, CREG1, DOK7, LPIN1, CTCFL, KREMEN2, ZNF697, CIMAP1D, SGPP2, CSTF1, SS18L2, COPS9, SCN8A, DSCAM, ATP9A, SMAD9, KRT77, LCK, ACSF3, CSMD2, RARRES2, MS4A3, B3GNT3, HLA-DQB2, CLDN14, KBTBD11, ZNF696, ASPRV1, HLA-DQB1, ADARB2, ERICH1, ADAMTSL5, SCAMP5, PSMG1, RPSA2, PERM1, SLC43A2, PM20D1, PLA2G4D, CFAP74, SOX8, FGF4, PNPLA6, KDM4A, ANKRD23
Column: 13148_2016_281_MOESM1_ESM.xlsx-S2_VMRs-Unnamed_3

Genes (16): PWWP2B, FAM110B, RAET1L, RNF212, OXT, ADGRL3, MAD1L1, CCK, ESYT3, AARD, KIF26B, PRSS22, TASP1, VWA7, SLC12A6, RFPL2
Column: 13148_2016_281_MOESM1_ESM.xlsx-S3_Newborn_DMRs_adj_cell_type-Unnamed_4

Genes (70): CALHM2, GREM2, PLD6, COL20A1, DNAJB13, ZBED4, NAPSA, KIF19, EBF2, TMEM278, HSF5, COL9A1, TP73, PRR23B, MRGPRE, C1QTNF9, RAET1L, PRR23A, GPR37L1, SLC35F3, PTPRN2, B3GAT1, WNK4, APOA5, OTUD6A, MEIS2, HOXA5, RFPL2, SLC6A18, FOXR1, TRIM31, PIWIL1, CRH, TNXB, RNF212, NT5C1B, ANO9, B3GALT4, SLC6A8, PWWP2B, GLB1L2, PXDNL, ANO1, PLSCR1, CNRIP1, PABPC3, KIAA1210, FDFT1, KCNAB2, CHST7, KCNE1, AARD, RHCG, VWDE, ALKBH3, CCK, PRSS22, CACNG2, RBM46, KIF25, BRD2, WBP1L, PSMA8, PRSS21, MAGEE2, TCL1A, ESYT3, MAD1L1, GLI4, SLC25A52
Column: 13148_2016_281_MOESM1_ESM.xlsx-S4_Newborn_Male_DMRs-Unnamed_3

Genes (44): TRAK1, GNMT, ZC3H12D, LDHD, RPTOR, ECE2, DEMA1, CENPF, SLC12A6, ESYT3, MDGA1, PIWIL2, HLA-A, OCA2, FGF8, WNT9B, RAB11FIP4, NPY, KRT72, PANX2, DIP2C, SACK1H, GRID1, ASPHD1, PSKH2, EPHX1, FANCI, KLHDC7A, ADAP1, RNF39, HMHB1, PRSS41, SIX5, ZNF577, MEOX1, ADAMTS2, FSCN2, TNXB, SHANK2, VIPR2, GPSM3, CFAP100, FAM110B, KALRN
Column: 13148_2016_281_MOESM1_ESM.xlsx-S5_Newborn_Female_DMRs-Unnamed_3

Genes (5): MOBP, LOXL1, PLEKHA2, ADGRA1, PRSS50
Column: 13148_2016_281_MOESM1_ESM.xlsx-S6_5_yr_DMRs-Unnamed_4

Genes (29): DTNA, DRD4, TAPBP, PGLYRP1, WDFY4, CLU, LTA, CUX2, LOXL1, HLA-DPB1, RNH1, ADGRA1, STAB1, EXOC3L4, CRTAC1, PRSS22, SLC6A18, NKX6-2, PRDM8, PRSS50, TYW2, PLD6, SLC44A2, UBE2U, HPS4, HLA-DMA, SFRP2, CSGALNACT1, DNAJB13
Column: 13148_2016_281_MOESM1_ESM.xlsx-S7_5yr_Male_DMRs-Unnamed_3

Genes (5): RPTOR, CARS1, LDHAL6A, MYO1F, HLA-DQB1
Column: 13148_2016_281_MOESM1_ESM.xlsx-S8_5yr_Female_DMRs-Unnamed_3

Paper: PMC5096291
